Paper: PMC10012530
Source: Rummagene, which extracts columns of genes from supplementary tables. Genes are given as human symbols even where the study used another organism, and not in the table's order.

Column: 12943_2023_Article_1758.nxml--target
Caption: Following publication of the original article [**1**]  List of RT-qPCR primers used in this studyMMP1MMP2ITGB1FN1ING4CDH1CDH2VIMLAPTM5LCKSERPINB2RPLP0PPIAPOLR2A
Genes (14): ING4, POLR2A, ITGB1, CDH2, VIM, CDH1, MMP1, LCK, RPLP0, PPIA, MMP2, LAPTM5, SERPINB2, FN1
